Gene lists read by software from the paper's tables and supplementary files (Rummagene). Names were converted to human gene symbols, whatever the organism studied; row order is not kept.

Genes (15): PTGER4, RNF217, MEIS1, B4GALNT1, RNF220, SOX9, TBX4, MGST2, WNT6, DBX1, HOXB8, CLIP4, ZNF638, LONRF2, CELF2
Column: cancers-13-05611.nxml--Location
Caption: the biological process behind cancer-type-specific DMCGIs, we linked these DMCGIs to their associated genes (**Table 1**)  Annotation of cancer-type-specific classifiersCLIP4LONRF2RNF217MEIS1ZNF638WNT6MGST2\PTGER4C9orf129B4GALNT1HOXB8TBX4SOX9RNF220CELF2DBX1

Paper: PMC8616264
